Paper: PMC11882777
Source: Rummagene, which extracts columns of genes from supplementary tables. Genes are given as human symbols even where the study used another organism, and not in the table's order.

Column: 41598_2025_Article_90874.nxml-Table_2-Gene
Genes (22): ABCC1 ALDH1A2 APBB2 ARID1B ATRNL1 CYP24A1 DACH1 EGLN3 EPCAM ERBB4 EZH2 FBXO4 FYB2 GPC3 GRHL2 MPPED2 MYO3A NETO2 PRELID2 SLC26A7 ST8SIA4 STAMBPL1
